Source: Rummagene, which extracts columns of genes from supplementary tables. Genes are given as human symbols even where the study used another organism, and not in the table's order.

Genes (1252): AARD ABCB1 ABCB4 ABCB6 ABCD1 ABCG4 ABTB1 ACADL ACAN ACSBG1 ACSL6 ACTA2 ACVR1C ADA2 ADAM33 ADAMTS15 ADAMTS17 ADAMTS20 ADAMTSL4 ADCY1 ADCY5 ADCYAP1R1 ADGRD1 ADGRG6 ADRA2B ADRA2C ADSS1 AEBP1 AFAP1L1 AFAP1L2 AGAP2 AGMAT AGRP AK1 AKR1E2 AKR7A3 ALDH1L2 ALDH2 ALOX12 ALOX5 ALPK3 ALX3 ALX4 AMER2 AMN AMT ANKRD34C ANKRD44 ANKRD62 ANKRD7 ANO2 ANXA3 AOX1 APBB3 APC2 APELA AQP5 ARC ARHGAP20 ARHGAP23 ARHGAP28 ARHGAP29 ARHGAP44 ARHGAP45 ARHGAP9 ARHGEF16 ARHGEF40 ARL10 ARMCX1 ARMCX4 ARPIN ARSJ ARSL ARTN ASB2 ASPG ATP1B2 ATP2A3 AURKC B3GAT2 B3GNT7 B3GNT9 BAALC BACE2 BAIAP2L2 BAIAP3 BARHL2 BARX1 BCAS3 BCL6B BEND5 BEX1 BEX2 BHLHA15 BIN1 BNC1 BNIP3L BOK BOLA1 BOLL BRINP1 BTN1A1 C12orf56 C1QL4 C1orf74 C3orf18 C5orf58 C5orf63 C6orf132 C8orf82 C8orf88 CA12 CA7 CABYR CACNA1B CACNA1G CADM1 CADM3 CADPS CALN1 CAMK1 CAPG CARMIL3 CASP9 CATSPERT CBLN1 CCDC136 CCDC152 CCDC181 CCDC184 CCDC8 CCKBR CCL2 CCNB3 CCND1 CCNI2 CCNJL CD19 CD247 CD320 CD40 CD82 CDH1 CDH13 CDH22 CDH8 CDK18 CDK20 CDX1 CDYL2 CELF4 CEND1 CEP15 CERS1 CES1 CFAP20DC CFAP300 CFAP91 CFAP95 CGREF1 CHD5 CHFR CHGA CHI3L2 CHMP4C CHPT1 CHRD CHRNA3 CHRNB4 CHST15 CHST6 CIB2 CILP2 CIMAP1B CLDN1 CLDN10 CLDN11 CLDN23 CLDN5 CLDN6 CLDN7 CLEC2L CLIC6 CLIP3 CLMN CMPK2 CNMD CNPY1 CNRIP1 CNTFR CNTN3 COCH COL13A1 COL1A1 COL21A1 COL4A1 COL4A2 COL5A1 COL7A1 COL8A2 COL9A2 COL9A3 COLEC11 COPZ2 CORO2B CPPED1 CPXM1 CRABP1 CRABP2 CRACR2B CREB5 CREG2 CRHR2 CRIP2 CRIPTO CRIPTO3 CRLF1 CROCC CRYBG1 CRYBG2 CSAG1 CSAG3 CSMD1 CSPG4 CSRNP3 CSRP1 CSRP2 CT45A1 CT45A10 CT55 CTAG2 CTCFL CTHRC1 CTSH CUX2 CUZD1 CXCL12 CXXC4 CXXC5 CYB5A CYB5R2 CYGB CYP26B1 CYP27A1 CYP27B1 CYP27C1 CYRIA DAAM1 DAAM2 DACT3 DAGLA DAPK2 DCHS1 DDX19B DDX25 DDX43 DDX53 DEF6 DENND1C DEUP1 DHRS2 DIPK1A DISP2 DISP3 DKK3 DLC1 DLGAP3 DLL4 DLX2 DMBX1 DMC1 DMRTA1 DMTN DNAAF11 DNAH2 DNAH3 DNAH8 DNAJA4 DNAJB5 DNALI1 DNMT3A DNMT3B DOK6 DPEP3 DRAM1 DRC11 DRD4 DTX3 DUOX1 EBF2 ECEL1 ECHDC2 EDA2R EDIL3 EDNRA EDNRB EFEMP1 EFEMP2 EFHD1 EFS EGF EGFL7 EGFLAM EGFR EHD3 EHHADH EID3 ELAPOR2 ELAVL4 EMILIN2 EMX1 EMX2 ENG ENO2 ENPP5 ENTPD2 ENTREP2 EPAS1 EPHA1 EPHA10 EPHA5 EPHB2 EPHB3 EPHB6 EPHX2 EPS8L2 ERBB2 ERBB3 ERVMER34-1 ESR2 ETNPPL ETS1 EVPL F12 FAAH FAM114A1 FAM131A FAM153A FAM163A FAM167A FAM178B FAM227B FAM24B FAM50B FAM9B FAM9C FBLN2 FBXO17 FBXO2 FBXO25 FBXO27 FBXO43 FCGRT FCHO1 FES FGD3 FGF11 FGF9 FHAD1 FLI1 FMNL1 FMNL2 FMR1NB FN1 FOXA3 FOXH1 FOXI3 FOXJ1 FOXL2 FOXN4 FOXO6 FRMD4A FRMD5 FRMPD1 FUZ FZD7 G6PD GAB3 GABRA3 GABRE GABRG2 GABRG3 GABRQ GAGE1 GAGE12H GAGE2A GAL GALC GALNT14 GALNT8 GALNTL6 GAS2L1 GAS7 GASK1A GATA4 GBX1 GCK GDF10 GDF6 GFAP GFI1 GFRA3 GJA3 GJB2 GJB3 GJB6 GLB1L3 GLDC GLDN GLIS1 GLMP GLP1R GLRA3 GLS2 GLT1D1 GLT8D2 GNAO1 GNAT1 GNG11 GNPTAB GPAT2 GPC2 GPR12 GPR158 GPR176 GPR27 GPR37 GPRC5A GPRIN2 GRAMD2A GRB7 GREB1 GRIK4 GRIN1 GRIN2D GRIP2 GRM2 GSDMD GSDME GSTM2 GSTM3 GSTO2 GSTT2B GUCA1A GYPE H1-0 H3C12 HAGHL HAND1 HAPLN3 HBA1 HBA2 HBE1 HBM HCAR1 HECTD2 HECW2 HENMT1 HEY2 HEYL HHIPL1 HIF3A HIVEP3 HLA-F HMSD HMX1 HOXA2 HOXA3 HOXB13 HOXB5 HOXB6 HOXB7 HOXB8 HOXB9 HOXC10 HOXC11 HOXC12 HOXC4 HOXC6 HOXD1 HOXD10 HOXD11 HOXD8 HOXD9 HPCAL4 HPD HPDL HSD11B1L HSD17B1 HSD17B14 HSPA12B HSPA2 HSPB8 HTATIP2 HTR2C HYI ICAM3 IDO1 IFITM3 IGDCC3 IGLON5 IKZF3 IL13RA2 IL15RA IL18R1 IL1RAP IL32 ILDR2 INAVA INSYN1 IRAG1 IRAK1 IRF6 IRF7 IRS4 IRX2 ISG15 ITGA3 ITGB8 ITIH5 JADE2 JAK3 JAKMIP1 JPH4 KALRN KANK4 KCNA2 KCNA3 KCNA7 KCNAB3 KCNH3 KCNH5 KCNJ10 KCNMB3 KCNQ3 KCNS1 KCNV1 KCP KCTD11 KCTD14 KDF1 KIAA0319 KIF17 KIF1A KIF21B KIF26B KIF5A KIF6 KIFC3 KLC3 KLHDC9 KLHL14 KLHL29 KLK2 KRABD1 KRT10 KRT19 KRT8 L1TD1 L3MBTL1 LAMA1 LARGE2 LBH LCMT2 LCP1 LDHAL6A LDLRAD4 LEFTY1 LEFTY2 LGI3 LGMN LHCGR LIMS2 LIN28A LIX1 LMO2 LMTK3 LMX1A LMX1B LNP1 LOC124903372 LOXL2 LPCAT2 LPL LRAT LRATD1 LRATD2 LRRC24 LRRC3 LRRC32 LRRC4B LRRC61 LRRC63 LRRC9 LRRIQ1 LRRN2 LTK LVRN LY75 LYNX1 LYPD3 LZTS1 M1AP MAEL MAFA MAGEA1 MAGEA10 MAGEA11 MAGEA12 MAGEA2B MAGEA3 MAGEA4 MAGEA6 MAGEA8 MAGEA9B MAGEB1 MAGEB2 MAGEB6 MAGEC1 MAGEC2 MAGEE2 MAGEL2 MAN1C1 MAP3K13 MAP7D2 MAPDA MAPK4 MAPK8IP1 MATN3 MCF2L2 MCTP1 MDGA2 MEGF6 MEI4 MEST MFAP2 MFGE8 MGAT5B MGLL MGMT MICAL2 MIPOL1 MITF MKRN3 MLF1 MLXIPL MMEL1 MMP2 MOCOS MOCS1 MOK MORN4 MOV10L1 MPP1 MPP2 MPP7 MRAP2 MS4A15 MSC MST1R MT1A MT1F MT1G MT1H MTSS1 MTX3 MUC3A MX1 MXRA8 MYL9 MYO15B MYO1D MYO3A MYOD1 MYRF MYRIP MYZAP N4BP3 NAA11 NACAD NAGS NAIF1 NAV2 NCAM1 NCAM2 NDN NDRG1 NDRG4 NEB NEBL NECAB1 NECTIN4 NEFH NEURL1 NEURL1B NFASC NFATC4 NGFR NHLH2 NHLRC1 NINL NKX1-2 NKX2-3 NKX2-4 NKX2-5 NKX3-1 NLRP1 NLRP11 NLRP2 NLRP4 NME5 NOS3 NPFFR2 NPR1 NPR2 NPTX2 NPTXR NPY1R NPY2R NPY5R NR0B1 NR2F1 NR4A3 NRG2 NRIP3 NTRK2 NTRK3 NTS NUAK2 NUDT7 NXPH3 NXT2 NYNRIN OLFM1 OLFML2B OLFML3 OLIG2 ONECUT1 OOEP OPRK1 OSBP2 OSCP1 OVOL1 OXGR1 PAGE1 PAGE2B PAGE5 PANX2 PAOX PARP11 PARVA PASD1 PAX2 PAX3 PCDHGA11 PCDHGA12 PCDHGA2 PCDHGA3 PCDHGA7 PCDHGA9 PCDHGB4 PCDHGB5 PCDHGB6 PCOLCE PCP4L1 PCSK1N PCSK5 PCTP PDE1B PDE1C PDE2A PDE3A PDE5A PDE8B PDGFRB PDK4 PDLIM3 PDLIM4 PDZD4 PDZD7 PDZRN3 PEG3 PEX11A PGF PGGHG PGM2L1 PHACTR3 PHETA2 PHLDA1 PHLDA3 PHLDB1 PHLDB2 PHOX2A PHYHIPL PI15 PIK3CD PIK3R5 PINLYP PIP5K1B PIPOX PITX3 PKHD1 PKIB PKP3 PLA2R1 PLAAT5 PLAU PLBD1 PLCB2 PLCG2 PLCL1 PLCXD1 PLEKHA6 PLEKHB1 PLEKHD1 PLEKHG4 PLEKHG6 PLEKHH2 PLEKHO2 PLPP2 PLPP7 PLPPR4 PLXDC1 PMEPA1 PNMA3 PNMA5 PNMA6A PNPLA4 POMC POSTN POTEE POTEF POTEG POTEH POU2F2 POU3F1 POU6F2 PPL PPM1J PPP1R13L PPP1R16B PPP1R1B PPP1R1C PPP1R3C PRAC1 PRAC2 PRAF2 PRAME PRCD PRDM13 PRDM5 PRDM6 PREX1 PRKCB PRKCH PROB1 PRPH2 PRR23C PRRT4 PRRX2 PRSS21 PRSS27 PRSS56 PRTG PRX PRXL2A PSD PSD4 PSTPIP1 PTGDS PTGER2 PTGES PTGIS PTN PTPN21 PTPN6 PTPRM QNG1 RAB20 RAB32 RAB34 RAB36 RAB39A RAB39B RAB6B RAC3 RAG1 RAI2 RAP1GAP RARRES2 RASA3 RASAL1 RASGRP1 RASIP1 RASL12 RBM20 RBM44 RBM47 RBMXL2 RBP4 RBP7 RBPMS2 RCN3 RCOR2 REDIC1 RERG RET RGPD2 RGS14 RGS3 RHBDD1 RHBDL3 RHOB RHOBTB2 RHOD RHOXF2 RIBC2 RIC3 RIMS1 RIPK4 RIPOR2 RND3 RNF17 RNF180 RNF207 RNLS ROBO3 RP1L1 RPL10L RPP25 RPRM RSPO4 RTBDN RTL8B RUNDC3B RYR1 S1PR3 SACK1G SAGE1 SALL4 SAMD11 SBSPON SCAND3 SCARA3 SCG2 SCN2A SCN3B SCN4A SCN4B SCUBE1 SCX SDCBP2 SDCCAG8 SDK2 SDR42E1 SELENBP1 SELENOV SEMA3F SEMA3G SEMA4A SEMA6C SEMA6D SEMA7A SEPTIN4 SERPINB8 SERPINE2 SFN SFRP1 SFRP2 SH2D3C SH2D4A SH3BP2 SH3PXD2A SH3RF3 SHANK2 SHISA4 SIAH3 SIPA1 SIX6 SLC13A3 SLC13A5 SLC16A2 SLC17A7 SLC18A2 SLC22A17 SLC22A31 SLC25A21 SLC25A48 SLC27A6 SLC30A2 SLC35A4 SLC37A1 SLC38A3 SLC5A12 SLC5A5 SLC60A1 SLC6A11 SLC6A15 SLC6A20 SLC6A3 SLC7A3 SLC7A8 SLC9A5 SLC9A9 SLCO1A2 SLCO3A1 SLCO4C1 SLFN12 SMC1B SMIM15 SMPD3 SMTN SNRPN SNX19 SOHLH1 SOHLH2 SORBS1 SORBS2 SORL1 SOSTDC1 SOWAHC SOX1 SOX17 SOX3 SOX9 SP140L SP8 SP9 SPAG6 SPATA18 SPATA22 SPATA6 SPATA6L SPATC1L SPESP1 SPMIP5 SPMIP6 SPSB4 SRCIN1 SRGAP3 SSTR2 SSX1 SSX3 ST6GALNAC3 STAB1 STAC STAC2 STAG3 STC1 STX1B STXBP6 SUGCT SULT4A1 SUSD5 SV2A SVEP1 SVOP SYCE1 SYNGR3 SYPL2 SYT1 SYT13 SYT14 SYT16 SYT6 SYT7 SYT9 SYTL1 TAF1L TAFA5 TAGLN TBX10 TCAF2 TCEA3 TCEAL2 TCEAL7 TCEAL8 TCEAL9 TCERG1L TCF24 TCL1A TDRD1 TDRD12 TDRD6 TDRD9 TDRP TEAD3 TEKT2 TENM1 TEX11 TEX14 TFAP2E TFPI2 TGFA TGFB3 TGFBI TGM2 THBS4 THPO THSD7B THY1 TIMP3 TKTL1 TLE2 TLL2 TLX1 TLX2 TM6SF1 TMEM132B TMEM132E TMEM145 TMEM171 TMEM200B TMEM200C TMEM229A TMEM229B TMEM25 TMEM255B TMEM266 TMEM86A TMEM88 TMOD1 TMTC1 TNFRSF12A TNFRSF1B TNK1 TNS1 TNXB TOX2 TP53I11 TP53INP1 TPBGL TPM2 TPPP3 TRABD2B TRAM1L1 TRANK1 TRIL TRIM17 TRIM29 TRIM46 TRIM59 TRO TRPA1 TRPM2 TSPAN33 TSPAN6 TSPAN9 TSPOAP1 TSPYL4 TSPYL5 TTC12 TTC23 TTN TUBA3C TUBA3D TYMP UBB UBE2C UBXN8 UGT8 ULK2 UNC13D UNC5D USH1C USP2 USP43 VAMP5 VAMP8 VASN VCX VCX2 VCX3A VDR VGLL2 VIPR1 VPS9D1 VSIR VSTM2B VSTM4 VWA5A WDR72 WNT2B WSCD1 XCL1 XDH XKR5 XYLT1 YOD1 ZBTB12 ZBTB42 ZDHHC19 ZDHHC22 ZFP37 ZFP82 ZIK1 ZKSCAN7 ZMAT4 ZNF132 ZNF154 ZNF214 ZNF223 ZNF229 ZNF23 ZNF233 ZNF239 ZNF264 ZNF280A ZNF285 ZNF300 ZNF311 ZNF320 ZNF334 ZNF35 ZNF354C ZNF365 ZNF385A ZNF385C ZNF418 ZNF430 ZNF433 ZNF439 ZNF454 ZNF471 ZNF488 ZNF491 ZNF501 ZNF502 ZNF518B ZNF525 ZNF528 ZNF532 ZNF560 ZNF585B ZNF586 ZNF610 ZNF662 ZNF667 ZNF677 ZNF703 ZNF714 ZNF728 ZNF732 ZNF785 ZNF804A ZNF829 ZNF835 ZNF85 ZNF879 ZNF880 ZNF93 ZSCAN12
Column: elife-96850-supp1.xlsx-up-ensembl

Genes (1349): AARD ABCA1 ABCA5 ABCB4 ABCB6 ABCD1 ABCD2 ABCG4 ABL1 ABTB1 ACADL ACSL6 ACVR1C ADA2 ADAM32 ADAMTS17 ADAMTS19 ADAMTS20 ADAMTS6 ADAMTS8 ADAMTSL3 ADAMTSL4 ADCY1 ADCY5 ADCYAP1R1 ADGRG6 ADSS1 AEBP1 AFAP1L1 AFAP1L2 AFF3 AGAP2 AGMAT AGMO AGRP AGTR1 AK1 AK5 AK7 AK9 AKAP6 AKR1E2 ALOX5 ALPK3 ALX3 ALX4 AMER2 AMIGO2 AMPH AMT ANK1 ANKRD44 ANKRD62 ANKRD7 ANO2 ANXA3 AOC3 AOX1 APBB3 APC2 AQP5 ARC ARFGEF3 ARHGAP20 ARHGAP23 ARHGAP28 ARHGAP29 ARHGAP45 ARHGEF28 ARHGEF40 ARL10 ARMCX4 ARRDC4 ARSJ ARTN ASB2 ASPG ATOSA ATP2A3 ATP8B1 AURKC B3GAT2 B3GNT7 B3GNT9 BAALC BACE2 BAIAP2L2 BAIAP3 BARHL2 BARX1 BBS9 BCAS3 BCL6B BEND5 BEX1 BEX2 BHLHA15 BIN1 BMPER BNC1 BNIP3L BOK BOLA1 BOLL BRINP1 BSN BTN1A1 C12orf56 C1QL1 C1QL4 C1orf74 C3orf18 C3orf80 C5orf58 C5orf63 C8orf82 C8orf88 CA12 CA7 CABYR CACNA1B CACNA1G CACNA2D2 CADM1 CADM3 CADPS CALN1 CAMK1 CAPG CARD18 CARMIL3 CASP9 CASZ1 CATSPERT CBLN1 CCDC136 CCDC15 CCDC152 CCDC181 CCDC184 CCNB3 CCNI2 CCNJL CD19 CD247 CD320 CD40 CD82 CDH1 CDH13 CDH15 CDH22 CDH23 CDH8 CDK18 CDK20 CDYL2 CELF4 CELSR3 CEND1 CEP15 CEP295NL CES1 CFAP20DC CFAP300 CFAP65 CFAP91 CFAP95 CFHR3 CFI CGREF1 CHD5 CHFR CHMP4C CHPT1 CHRD CHRNA3 CHRNB4 CHST15 CHST6 CIART CILP2 CIMAP1B CLDN1 CLDN10 CLDN11 CLDN23 CLDN5 CLDN6 CLEC2L CLIC2 CLIC6 CLIP3 CLMN CLYBL CMPK2 CNKSR2 CNMD CNNM2 CNPY1 CNRIP1 CNTFR CNTN1 CNTN3 COCH COL13A1 COL1A1 COL21A1 COL28A1 COL4A1 COL4A2 COL5A1 COL7A1 COL8A2 COL9A2 COL9A3 COLEC11 COMP COPZ2 CORO2B CPPED1 CPXM1 CR2 CRABP1 CRABP2 CRACR2B CREB5 CREG2 CRELD1 CRHR2 CRIP2 CRIPTO CRLF1 CROCC CROT CRYBG1 CRYGD CSAG1 CSAG2 CSAG3 CSMD1 CSPG4 CSRNP3 CSRP1 CSTPP1 CT45A1 CT55 CTAG2 CTCFL CTHRC1 CTSH CUX2 CUZD1 CXCL1 CXCL12 CXCL3 CXCL6 CXXC4 CXXC5 CYB5A CYB5R2 CYGB CYLD CYP11A1 CYP26B1 CYP27A1 CYP27B1 CYP39A1 CYP7B1 CYRIA CYTIP DAAM1 DAAM2 DAB2 DACT3 DAGLA DBP DCDC2 DCHS1 DCHS2 DDX25 DDX43 DDX53 DDX60L DEF6 DENND1C DEUP1 DGAT2 DHRS2 DIPK1A DISC1 DISP3 DKK2 DKK3 DLC1 DLGAP3 DLL1 DLX2 DMBX1 DMC1 DMRTA1 DMTN DMXL2 DNAAF11 DNAH1 DNAH8 DNAJA4 DNAJB5 DNAJC15 DNAJC22 DNALI1 DNMT3A DOK6 DPEP3 DRAM1 DRC11 DRD4 DSE DSG1 DTNA DTX3 DUOX1 DUSP19 EBF2 ECEL1 EDA2R EDIL3 EDNRA EDNRB EFCAB6 EFEMP1 EFEMP2 EFS EGF EGFL7 EGFLAM EGFR EHD3 EHHADH ELAPOR2 ELAVL4 ELMO1 ELMOD1 EMX1 EMX2 ENO2 ENPP4 ENPP5 ENTPD2 ENTREP2 EOMES EPAS1 EPHA10 EPHA5 EPHB2 EPHB3 EPHX2 EPS8L2 ERBB2 ERBB3 ERVMER34-1 ESAM ESR2 ESRRB ESX1 ETNPPL ETS1 EVPL F12 FAAH FAM114A1 FAM131A FAM153A FAM163A FAM178B FAM184A FAM227B FAM229B FAM24B FAM50B FAM81A FAM9B FBLN2 FBXO17 FBXO25 FBXO32 FBXO43 FCGRT FCHO1 FEV FGD3 FGF5 FGF9 FHAD1 FHDC1 FLI1 FLNA FLT4 FMNL1 FMNL2 FMO5 FNDC1 FOXA3 FOXC2 FOXJ1 FOXL1 FOXL2 FOXN4 FOXO6 FRMD4A FRMD5 FRMPD1 FRMPD3 FSIP2 FSTL5 FUT9 FUZ FZD7 GAB3 GABRA3 GABRE GABRG2 GABRG3 GABRQ GAD1 GAL GALC GALNT14 GALNT16 GALNT3 GALNT8 GALNTL6 GAS2L1 GASK1A GATA4 GATA5 GBA3 GCA GCK GDF10 GDF6 GFI1 GFRA3 GJA3 GJB2 GJB6 GLB1L3 GLDC GLDN GLIS1 GLMP GLP1R GLRA3 GLS2 GLT1D1 GLT8D2 GNAO1 GNG11 GOLGA6L9 GPAT2 GPC2 GPR12 GPR141 GPR156 GPR158 GPR176 GPR27 GPRC5A GPRIN2 GRAMD2A GRB7 GREB1 GRIA4 GRID2 GRIN1 GRIN2C GRIN2D GRIP2 GRM2 GSDME GSTM2 GSTM3 GSTO2 GSTT2B GUCA1A GYPE H1-0 H2BC8 H3C12 HAGHL HAND1 HAPLN3 HBA1 HBA2 HBE1 HBM HCN4 HECTD2 HECW1 HECW2 HEY2 HEYL HFM1 HHIPL1 HIF3A HIVEP3 HLA-DRB1 HLA-F HLF HMSD HMX1 HOXA2 HOXA3 HOXB13 HOXB5 HOXB6 HOXB7 HOXB8 HOXB9 HOXC10 HOXC11 HOXC12 HOXC4 HOXC6 HOXD1 HOXD10 HOXD11 HOXD3 HOXD8 HOXD9 HPCAL4 HPDL HRK HS3ST6 HSD11B1L HSD17B1 HSPA12B HSPA2 HTR2C HYI ICAM3 ID4 IFITM3 IGDCC3 IGLON5 IKZF2 IKZF3 IL13RA2 IL15RA IL18R1 IL1RAP IL32 ILDR2 INAVA INPP4B INSYN1 IRAG1 IRF6 IRF7 IRS4 IRX2 ISG15 ITGA3 ITGB8 ITGBL1 JADE2 JAK3 JAKMIP1 JPH4 KALRN KANK4 KCNA2 KCNA3 KCNA7 KCNAB3 KCNH3 KCNH5 KCNJ10 KCNJ6 KCNMB3 KCNQ3 KCNS1 KCNV1 KCTD11 KDF1 KIAA0319 KIAA1549L KIF17 KIF21B KIF26B KIF5A KIF6 KIFC3 KLHDC9 KLHL14 KLHL29 KLHL32 KLK2 KRABD1 KRT10 KRT19 KRT8 KRTCAP3 KSR2 KYNU L3MBTL1 LAMA1 LAMC2 LARGE2 LBH LCMT2 LDHAL6A LDLRAD4 LEFTY2 LEPR LGI3 LGMN LHCGR LHFPL4 LIMCH1 LIMS2 LIN28A LINGO2 LIX1 LMO2 LMTK3 LMX1A LMX1B LNP1 LOC124903372 LPCAT2 LPL LPP LRAT LRATD1 LRATD2 LRP2 LRRC20 LRRC24 LRRC3 LRRC4B LRRC9 LRRIQ1 LRRN2 LRRTM1 LRRTM4 LTK LVRN LY6K LYNX1 LYPD3 LZTS1 MACF1 MACROD2 MAEL MAFA MAGEA1 MAGEA10 MAGEA11 MAGEA12 MAGEA2B MAGEA3 MAGEA4 MAGEA6 MAGEA8 MAGEA9B MAGEB1 MAGEB2 MAGEB6 MAGEC1 MAGEC2 MAGEE2 MAGEL2 MAMDC4 MAML3 MAMLD1 MAN1C1 MAOB MAP3K13 MAP7D2 MAPDA MAPK13 MAPK4 MAPK8IP1 MAPT MATN3 MCF2 MCF2L2 MCMDC2 MCTP1 MDGA2 MED12L MEGF10 MEGF6 MEI4 MESP2 MEST MFAP2 MFGE8 MGAT5B MGLL MGMT MICAL2 MITF MKRN3 MLF1 MLNR MLXIPL MMP2 MOCOS MOCS1 MORC1 MOV10L1 MPP1 MPP7 MRAP2 MS4A15 MST1R MT1A MT1G MTSS1 MTX3 MX1 MXD4 MXRA8 MYL9 MYO15B MYO18B MYO1D MYO3A MYOM1 MYRF MYRIP MYZAP NAA11 NACAD NAIF1 NAV2 NBEA NCALD NCAM1 NCAM2 NCKAP5 NDN NDRG1 NDRG4 NEB NECAB1 NEFH NEURL1 NEURL1B NEUROG1 NFASC NFATC4 NGFR NHLH2 NHLRC1 NINL NKX2-3 NKX2-4 NKX2-5 NKX3-1 NLGN4X NLRP11 NME3 NME5 NME8 NOS3 NOTUM NPFFR2 NPM2 NPNT NPR1 NPR2 NPTX2 NPY1R NPY2R NPY5R NR0B1 NR2F1 NR4A3 NRCAM NRG2 NRIP3 NRK NRXN1 NRXN2 NTRK1 NTRK3 NTS NUDT7 NXT2 NYNRIN OLFM1 OLFML2B OLFML3 OOEP OPRK1 OR51B5 OR8G3 OSBP2 OSCP1 OVGP1 OVOL1 OXGR1 PAGE1 PAGE2B PAGE5 PAOX PARM1 PARP11 PARVA PASD1 PAX2 PAX6 PCDH17 PCDHA6 PCDHB11 PCDHB15 PCDHB4 PCDHGA11 PCDHGA12 PCDHGA2 PCDHGA3 PCDHGA4 PCDHGA6 PCDHGA7 PCDHGA8 PCDHGA9 PCDHGB4 PCDHGB5 PCDHGB6 PCSK1N PCTP PDE1B PDE1C PDE2A PDE4A PDE5A PDE8B PDK4 PDLIM3 PDX1 PDZD4 PDZD7 PDZRN3 PEG3 PEX11A PGM2L1 PHACTR3 PHETA2 PHLDB2 PHOX2A PHYHIPL PI15 PIK3CD PINLYP PIP5K1B PIPOX PITX2 PITX3 PIWIL1 PKHD1 PKIB PLA2R1 PLAAT5 PLAG1 PLCB1 PLCB2 PLCG2 PLCL1 PLCXD1 PLEKHA6 PLEKHB1 PLEKHD1 PLEKHG4 PLEKHG6 PLEKHH2 PLPP2 PLPP6 PLPP7 PLS1 PLXDC1 PMEPA1 PMFBP1 PNMA3 PNMA6A PNMA6E PNPLA4 POMC POTEE POTEF POTEH POU2F2 POU3F1 POU6F2 PPL PPM1N PPP1R1B PPP1R1C PPP1R3C PRAC1 PRAC2 PRAF2 PRAME PRAMEF12 PRCD PRDM13 PRDM5 PRDM6 PREX1 PRKCB PRKCG PRKCH PROB1 PRR23C PRRT1 PRRT4 PRRX2 PRSS21 PRSS27 PRX PRXL2A PSD PSD4 PSTK PSTPIP1 PTGDS PTGES PTGIS PTK2B PTPN21 PTPRM PTPRO PTPRZ1 QRFPR RAB32 RAB34 RAB36 RAB39B RAB3IP RAB6B RAC3 RAG1 RAI2 RANBP17 RAP1GAP RARRES2 RASA4 RASEF RASGRP1 RASL12 RBM20 RBM44 RBM47 RBMXL2 RBP4 RBP7 RBPMS2 RCN3 RCOR2 REDIC1 RERG RET RFTN1 RGPD2 RGS11 RGS14 RGS3 RHBDD1 RHBDL3 RHOB RHOBTB2 RHOD RIBC2 RIC3 RIMS1 RIPK4 RIPOR2 RIPPLY2 RND3 RNF150 RNF175 RNF180 RNF207 RNF212 RNF32 RNLS ROBO3 ROR1 RPL10L RPRM RPS6KA6 RSPO4 RTBDN RTKN RTL8B RUNDC3B S1PR3 SAGE1 SALL4 SAMD11 SAMD12 SAMD5 SBSPON SCAND3 SCARA3 SCG2 SCGB2B2 SCIN SCN3B SCN4A SCUBE1 SDCBP2 SDCCAG8 SDR42E1 SECTM1 SELENBP1 SELENOV SEMA3F SEMA3G SEMA4A SEMA6C SEMA7A SEPTIN3 SEPTIN4 SERPINB8 SERPINE2 SFN SFRP1 SFRP2 SH2D3C SH2D4A SH3BP2 SH3PXD2A SH3RF3 SHANK2 SHANK3 SHISA4 SHISA7 SHISAL2A SHOC1 SIAH3 SIPA1 SIX2 SIX6 SLC13A3 SLC15A2 SLC16A2 SLC17A7 SLC18A2 SLC1A2 SLC22A17 SLC22A31 SLC25A21 SLC25A48 SLC27A6 SLC2A12 SLC30A2 SLC30A8 SLC34A2 SLC35A4 SLC37A1 SLC37A2 SLC38A3 SLC4A4 SLC5A12 SLC5A5 SLC60A1 SLC6A11 SLC6A20 SLC6A3 SLC7A3 SLC7A8 SLC8A1 SLC9A5 SLC9A9 SLCO1A2 SLCO1B1 SLCO4C1 SLFN12 SLIT1 SLITRK4 SMC1B SMIM10L2B SMIM15 SMIM43 SMTN SNCAIP SNCB SNRPN SNX19 SOHLH1 SOHLH2 SORBS1 SORBS2 SORL1 SOSTDC1 SOWAHB SOWAHC SOX1 SOX17 SOX18 SOX9 SP140L SP8 SP9 SPAG6 SPATA18 SPATA6 SPATA6L SPATC1L SPESP1 SPINK5 SPMIP5 SPMIP6 SPOCK2 SPX SQOR SRGAP3 SSBP2 SSTR2 SSX3 ST14 ST6GALNAC3 STAB1 STAC2 STAG3 STC1 STPG2 STX1B STXBP6 SUGCT SULT4A1 SV2A SVEP1 SVIL SYCE1 SYNE1 SYNGR3 SYT1 SYT13 SYT14 SYT16 SYT7 SYT9 SYTL1 TAC1 TAF1L TAFA5 TBC1D32 TBX18 TBXT TCAF2 TCEAL2 TCEAL8 TCEAL9 TCERG1L TCF24 TCL1A TDRD12 TDRD5 TDRD6 TDRD9 TDRP TEAD3 TEKT2 TENM1 TEX14 TFAP2E TFPI2 TGFA TGFB3 TGFBI TGM2 THBS4 THSD1 THSD7B THY1 TIMP3 TKTL1 TLE2 TLL2 TLR6 TLX1 TLX2 TLX3 TM6SF1 TMEM132B TMEM132E TMEM145 TMEM151A TMEM163 TMEM171 TMEM200B TMEM200C TMEM229A TMEM229B TMEM25 TMEM255B TMEM266 TMEM59L TMEM88 TMOD1 TMTC1 TNFRSF1B TNIK TNK1 TNS1 TNXB TOX2 TP53I11 TP53INP1 TPBGL TPM2 TPPP3 TPRG1 TPTE TRABD2B TRAM1L1 TRDN TRIM17 TRIM29 TRIM43 TRIM43B TRIM46 TRIM48 TRIM49 TRIM49B TRO TRPA1 TRPC3 TSPAN2 TSPAN6 TSPAN8 TSPYL4 TSPYL5 TTC12 TTC21A TTC23 TTLL6 TTN TUBA3C TWIST2 TYMP UBXN8 UGT8 ULK2 USH1C USP2 VAMP5 VASN VCX VCX2 VCX3A VCX3B VDR VGLL2 VIPR1 VPS9D1 VSIR VSTM2B VSTM4 VWC2 WBP2NL WDR72 WNT2B WWOX XCL1 XDH XKR5 XKRX XYLT1 YOD1 ZBTB12 ZBTB42 ZBTB46 ZDHHC19 ZDHHC22 ZFAND4 ZFP37 ZFP82 ZFPM1 ZIK1 ZKSCAN7 ZMAT4 ZNF132 ZNF154 ZNF19 ZNF214 ZNF223 ZNF229 ZNF23 ZNF233 ZNF239 ZNF257 ZNF264 ZNF280A ZNF285 ZNF300 ZNF311 ZNF320 ZNF334 ZNF35 ZNF354C ZNF365 ZNF385A ZNF385C ZNF418 ZNF430 ZNF433 ZNF439 ZNF454 ZNF471 ZNF488 ZNF491 ZNF501 ZNF502 ZNF518B ZNF525 ZNF528 ZNF560 ZNF568 ZNF585B ZNF586 ZNF595 ZNF610 ZNF626 ZNF662 ZNF667 ZNF677 ZNF703 ZNF704 ZNF714 ZNF716 ZNF727 ZNF728 ZNF732 ZNF785 ZNF829 ZNF835 ZNF85 ZNF879 ZNF880 ZNF883 ZNF93 ZNF98 ZSCAN12 ZSCAN2
Column: elife-96850-supp1.xlsx-up-pvalue_1

Genes (618): A4GALT ABCA3 ABI3 ABI3BP ACE ACKR3 ACSL4 ACTL8 ADAMTS10 ADAMTS2 ADAMTSL1 ADGRB1 ADGRE2 ADGRE5 ADGRL3 ADPRHL1 ADRA1A ADRB1 AGPAT4 AHSG AK4 ALDH3A1 ALPG ALPK1 AMBN AMH ANGEL2 ANK2 ANKMY1 ANKRD45 ANKS6 ANXA1 APCDD1 APOBEC3C APOBEC3F ARGFX ARHGAP6 ARHGDIB ARHGEF15 ARHGEF4 ARRDC2 ARX ASPA ASTN1 ASXL3 ATAD3C ATL1 ATP10D ATP2B4 ATP8B2 BACE1 BASP1 BDH1 BDNF BFSP1 BMP3 BMP7 BRSK2 BST1 BTBD2 BTLA BTN3A3 C1QTNF1 C1orf56 C3 C6orf141 C8orf34 CA2 CABLES2 CACNA1H CARD6 CASQ2 CCDC144A CCDC169 CCDC170 CCDC92 CCL26 CCN3 CD38 CD44 CD55 CD70 CDA CDC42EP4 CDKL3 CELF2 CELSR1 CFAP45 CFLAR CGAS CHL1 CHODL CHRDL1 CHST9 CIMAP1D CKMT1A CKMT1B CLCN4 CLEC2B CLPSL2 CMKLR2 CNIH4 CNNM1 CNTN4 CNTNAP2 CNTNAP5 COL12A1 COL19A1 COL3A1 COL4A3 COL4A4 COLEC12 COLGALT2 CORIN CP CPA2 CRHBP CRYBA4 CSMD3 CXCR1 CYBA CYBB CYP1A1 CYP1B1 CYP2S1 CYYR1 D2HGDH DACH2 DAPK1 DAZL DCAF4L1 DCLK3 DEGS1 DENND1B DEPP1 DHTKD1 DLEC1 DMKN DMRT2 DMRT3 DNAAF3 DNAJC15 DNMT1 DNMT3L DOCK10 DSC2 DUSP16 DUSP23 EBF4 EDEM3 EEIG2 EFHC2 EGR2 EHD2 ELFN1 ELFN2 EMP1 EMP3 ENOX2 ENPEP ENPP2 EPDR1 EPHA3 EPPK1 ERICH5 ERMN ESRP1 EXD3 EXOC8 EXPH5 EYA4 F11R F3 FAAH2 FAIM FAM124B FAM20B FAM20C FAM90A1 FBN1 FDPS FEZ2 FGF13 FGF19 FLRT2 FLVCR1 FLVCR2 FN3K FNDC10 FOLH1 FOXB1 FOXRED2 FSTL4 FUCA2 FUT9 FXYD5 FXYD6 FZD10 GAA GABRB2 GALNT12 GALNT2 GATA6 GBX2 GCNT3 GGPS1 GIPC3 GLIPR2 GLRA2 GLUL GLYATL2 GNG7 GNPNAT1 GPAT3 GPRC5C GREM2 GRIA2 GSDMC GUCY1A1 H1-2 H2AC6 HACD4 HCK HDAC4 HELT HES2 HGSNAT HLX HMCN1 HMX2 HNF4G HNMT HOXC8 HS3ST3B1 HSBP1L1 HSD17B6 HTRA1 HTRA3 HYAL1 IAH1 IFI16 IGFBPL1 IL34 INSYN2B INTS3 IPCEF1 IRAG2 IRAK3 IRS2 IRX1 ITGAL ITM2A IVNS1ABP JCAD JTB JUN KATNAL2 KAZN KCNK1 KCNK9 KDM4E KHDRBS2 KIAA1210 KIAA1217 KIAA1671 KIRREL1 KISS1R KITLG KLF2 KLF4 KLF5 KLHL13 KLHL22 KLRG2 KNG1 KRCC1 KY LANCL3 LBR LGALSL LGSN LIPH LMF1 LMNA LPCAT4 LRIT3 LRRC2 LRRC27 LRRC34 LSAMP LTBP1 LXN MAF MAGI2 MAP1B MATK MBNL3 MBOAT1 MBP MCCC2 MCL1 MID2 MKX MLKL MMP17 MMRN2 MN1 MOBP MR1 MRO MSN MUC4 MYH15 MYH7B MYOF NANOS1 NAV3 NBPF15 NCF2 NDUFS2 NELL1 NEXMIF NFKBIA NGEF NIBAN1 NKD2 NKX2-1 NKX3-2 NLGN1 NLRC5 NMNAT2 NOL4 NPR3 NRG1 NRROS NTMT2 NUCKS1 NUDT19 NWD2 OLIG3 OR2T8 OSBPL5 P2RX5 PAK5 PARVB PARVG PCDH19 PCDHA1 PCDHA10 PCDHA2 PCDHA3 PCDHA9 PCDHAC2 PCDHB10 PCDHB13 PCDHB16 PCDHB2 PCDHB3 PCDHB6 PCDHB7 PCDHB8 PCDHB9 PCDHGC3 PCNX2 PCSK6 PDGFA PDGFRA PDPN PGCKA1 PGRMC1 PHKA1 PHLDA2 PID1 PIK3AP1 PLA2G4A PLAAT4 PLAC8 PLEKHG4B PLP2 PLPP4 PLPPR3 PLXDC2 PMVK PNPLA1 POGK PPARGC1A PPEF1 PPP1R3B PPP1R3F PPP2R2B PRDM16 PREX2 PRKG1 PRLR PROCA1 PRRG4 PRRX1 PRSS12 PRTN3 PSKH1 PSMB8 PTCHD1 PTPRE PTPRN2 PTPRR PWWP3B PYCARD PYGB QPRT RASAL2 RASL10B RCOR3 RELN REPS2 RESF1 RGS2 RGS7BP RHBDF2 RHOU RIN2 RNASE1 RNF125 RNF135 RNF146 RNF43 RORA RORB RPL22L1 RPS6KC1 RTL9 RTP1 RUMY3 RUNX1 RWDD2B RYR2 S100A11 S100A4 S100A6 SALL3 SCGB3A2 SCN7A SCN9A SCNN1D SDHAF4 SDK1 SEC31B SERPINB1 SERPINF1 SERTAD4 SESN3 SFT2D2 SGCD SGCZ SGMS2 SHC2 SHH SHISA2 SHROOM3 SHROOM4 SIPA1L2 SLC12A3 SLC12A7 SLC16A14 SLC16A5 SLC16A9 SLC17A9 SLC19A2 SLC1A6 SLC25A43 SLC26A7 SLC2A5 SLC35E2B SLC35F3 SLC9C2 SLFN11 SLIT3 SLITRK1 SLITRK2 SLITRK4 SMARCA1 SOAT1 SOWAHD SOX13 SOX8 SP5 SPARCL1 SPIRE2 SPOCK1 SPPL2B ST18 ST3GAL1 ST3GAL3 ST8SIA1 STAT6 STING1 STON1 STON1-GTF2A1L SULT1A1 SYBU SYK SYNPO2 TAGLN2 TAL1 TBX18 TCN2 TERT TEX19 TFAP2C TFCP2 TFR2 TGFB1I1 THBS2 THNSL1 THSD7A TICAM1 TIMP1 TLR1 TM4SF1 TMC1 TMEM150C TMEM174 TMEM175 TMSB4X TNFRSF1A TNFSF9 TNMD TNNI3 TNNT1 TNR TOR3A TOR4A TOX TOX3 TP73 TPBG TPO TPPP TRHDE TRIM54 TRIM56 TRIM9 TRIML2 TRPC7 TRPV3 TTC13 TTLL1 TTLL3 TTYH1 TUBA1A TUBB3 TUBB4A UBASH3B UNC79 UTF1 VENTX WARS1 WDR37 WDR81 WIPF3 WNT10B WNT3 WWC3 XK YBX2 ZBTB20 ZC3H11A ZC3H6 ZCCHC12 ZDHHC11 ZDHHC15 ZFP2 ZFP42 ZFPM2 ZFR2 ZMAT1 ZNF141 ZNF157 ZNF208 ZNF232 ZNF251 ZNF274 ZNF28 ZNF280D ZNF30 ZNF385B ZNF425 ZNF429 ZNF43 ZNF449 ZNF469 ZNF486 ZNF497 ZNF544 ZNF555 ZNF556 ZNF57 ZNF578 ZNF605 ZNF611 ZNF623 ZNF665 ZNF669 ZNF672 ZNF676 ZNF69 ZNF695 ZNF711 ZNF729 ZNF790 ZNF793 ZNF808 ZNF837 ZNF850 ZNF875 ZNF90 ZNF98 ZSCAN18 ZSCAN5A
Column: elife-96850-supp1.xlsx-down-ensembl

Paper: PMC11925450 (part 2 of 4)
